Paper: PMC5604939
Source: Rummagene, which extracts columns of genes from supplementary tables. Genes are given as human symbols even where the study used another organism, and not in the table's order.

Column: pone.0183715.s003.docx-0-Gene
Caption: iPLEX® HS mutation list.Full list of all mutations covered in the iPLEX® HS panel.(DOCX)  Click here for additional data file
Genes (5): KRAS EGFR PIK3CA BRAF ERBB2
